Gene lists read by software from the paper's tables and supplementary files (Rummagene). Names were converted to human gene symbols, whatever the organism studied; row order is not kept.

Genes (7): CDH1 GPX4 HMOX1 GAPDH GCLC GSS VIM
Column: mmc1.docx-0-Gene_name

Paper: PMC12478062
